Paper: PMC9024776
Gene lists read by software from the paper's tables and supplementary files (Rummagene). Names were converted to human gene symbols, whatever the organism studied; row order is not kept.

Column: cancers-14-02005.nxml--Cytokine
Caption: = 121, p = 0.03 and p = 0.04 for DFS and OS, respectively, **Table 2**  Hazard ratios (HR) of disease recurrence (DFS) or death (OS) in breast cancer patients from TCGA database focused on the analysis of cytokines overexpressed by ERα36high CAFs. Significant results are boldedHR(Hazard Ratio)CXCL1CXCL5IL-8GM-CSFVEGFHGF
Genes (5): HR CXCL1 HGF CXCL5 VEGFA
